Paper: PMC3536038
Source: Rummagene, which extracts columns of genes from supplementary tables. Genes are given as human symbols even where the study used another organism, and not in the table's order.

Column: IJBC2012-502092.nxml--Gene
Caption: In **Table 4**  Significant GPR fold change in the mRNA of target genes related to cell cycle in IGF-1 + auraptene treated cells compared to cells treated with IGF-1 alone at 24 h (the genes significantly changed at both 8 h and 24 h time points are shown in bold)CDC45LCDC2CCNA2KIF20BCHEK1CDKN2CCHEK2E2F1CCNB2UHRF1DDIT3CDKN2BGADD45ADUSP1
Genes (8): KIF20B, CCNB2, CCNA2, CDKN2C, GADD45A, CHEK2, CHEK1, DUSP1
